Source: Rummagene, which extracts columns of genes from supplementary tables. Genes are given as human symbols even where the study used another organism, and not in the table's order.

Genes (6): RPS17, RPS13, RPS18, RPS15, RPS19, RPS16
Column: 41467_2025_56018_MOESM1_ESM.pdf-3-Unnamed_0

Paper: PMC11743132
